Gene lists read by software from the paper's tables and supplementary files (Rummagene). Names were converted to human gene symbols, whatever the organism studied; row order is not kept.

Genes (7): CTDSP2, ASPN, MATN3, FRZB, PSMD1, GDF5, CYRIB
Column: nn4c14078_si_001.pdf-0-Nanotube

Paper: PMC11752497
